Source: Rummagene, which extracts columns of genes from supplementary tables. Genes are given as human symbols even where the study used another organism, and not in the table's order.

Genes (765): ABCA8, ABCC8, ABLIM1, ABTB3, ACACB, ACOT11, ACSS1, ACTG1, ACTN1, ADAMTS17, ADAMTS3, ADAMTS9, ADAMTSL3, ADAR, ADARB2, ADCY3, ADD3, ADGRB3, ADGRG1, ADGRL3, ADGRV1, ADM, ADRA1A, AFF4, AGBL4, AHCYL2, AHDC1, AKAP12, AMD1, AMER2, AMZ2, ANGPTL4, ANK2, ANKDD1A, ANKRD10, ANKRD12, ANO6, APCDD1, APOE, APOL6, AQP1, ARFGAP1, ARHGAP24, ARHGAP5, ARHGEF11, ARHGEF4, ARID5A, ARID5B, ARIH1, ARL17B, ARMH1, ARPC5L, ARRDC3, ARSJ, ASAP1, ASAP2, ASAP3, ASH1L, ASTN1, ATF4, ATN1, ATP11A, ATP1A2, ATP1B2, AUTS2, B2M, BAALC, BACE2, BAG3, BAIAP3, BAZ1A, BAZ1B, BAZ2B, BCAR3, BCAS1, BCL6, BHLHE40, BMP2K, BMPR1A, BNC2, BNIP3L, BRD4, BRINP2, BTAF1, C11orf96, C17orf67, C1orf21, C2CD2, C2orf72, C3, CA2, CABLES1, CACNA1C, CACNA2D1, CACNA2D3, CACYBP, CADM2, CALN1, CALU, CAMK2D, CAMK2G, CANX, CAPZA1, CARMIL1, CAST, CATSPERT, CBX4, CCDC200, CCDC59, CCDC85A, CCL2, CCNL1, CD44, CD63, CD82, CDC14A, CDC50A, CDC7, CDH20, CDH23, CDH4, CDR2, CEBPB, CEBPD, CELF2, CFAP47, CFAP54, CFAP70, CHD1, CHI3L1, CHI3L2, CHL1, CHN1, CHORDC1, CHST3, CKB, CLASP2, CLDN10, CLDND1, CLIC4, CLIP1, CLIP4, CLTB, CLU, CNDP1, CNKSR2, CNP, CNTN1, CNTN2, COBL, COL11A1, COL27A1, COL4A2, COL5A3, COX5B, CP, CPAMD8, CPE, CPQ, CRB1, CREB5, CRIM1, CRISPLD1, CRK, CRTC3, CRY1, CSF1, CSGALNACT1, CSGALNACT2, CSRNP1, CSRP1, CSTB, CTDSPL, CTNNA1, CTNNA2, CTNNA3, CTNNB1, CTNND2, CYLD, DAAM1, DAP3, DCLK2, DDX5, DENND1A, DENND4A, DENND5A, DHX9, DIXDC1, DLG2, DMD, DNAH7, DNAJB1, DNAJB6, DNAJC1, DNAJC3, DNER, DOCK10, DPP6, DPYD, DPYSL2, DST, DUSP1, DYNLL2, ECHDC2, EDIL3, EEF1A1, EEF2, EFEMP1, EFNA5, EGF, EGLN3, EIF1, EIF3A, EIF4G1, ELF2, ELMO1, ELOVL5, ELP4, EMP1, ENAH, ENGASE, ENHO, ENO1, ENOSF1, ENPP2, ENTPD1, EPAS1, EPHA6, EPHB1, ERBB4, ETV6, F3, FA2H, FABP7, FAT1, FBXL14, FBXL2, FDFT1, FEZ1, FGF2, FGGY, FKBP4, FLRT2, FMN2, FMNL2, FN1, FNDC3B, FNIP2, FOS, FOSL2, FOXG1, FOXO3, FREM2, FRMD4B, FRMD5, FRMPD3, FRMPD4, FRYL, FTH1, FUT9, FYN, GAB1, GAB2, GABRA2, GABRB1, GADD45B, GADD45G, GALNT10, GALNT13, GALNT16, GAPDH, GBE1, GBP1, GBP2, GEM, GFAP, GFPT1, GLI3, GLIPR2, GLIS3, GLUD1, GLUL, GNAL, GNAS, GOLGA4, GPC5, GPC6, GPHN, GPM6A, GPR155, GPX4, GRAMD1B, GRAMD2B, GRID2, GRIK4, GRIN2C, GSTP1, GUK1, H3-3B, HACD2, HDAC8, HECTD1, HELB, HEPACAM, HEPN1, HERPUD1, HES1, HIF1A, HIF3A, HILPDA, HIP1R, HIPK3, HIVEP2, HIVEP3, HLA-C, HLA-E, HM13, HMBOX1, HMGCLL1, HMGCS1, HNRNPA2B1, HNRNPU, HRH1, HSD17B12, HSP90AB1, HSP90B1, HSPA1A, HSPA1B, HSPA4, HSPA5, HSPA9, HSPB1, HSPB8, HSPD1, HYCC2, IER5L, IFI16, IFIT2, IFIT3, IL1RAP, IL1RAPL1, ILF3, INPP4B, INTS10, INTU, IP6K1, IQCK, IRF2BP2, ISG15, ITPR2, ITPRID2, JMJD1C, JUN, JUNB, KANSL1, KAT6A, KAZN, KCND2, KCNH8, KCNIP1, KCNMA1, KCNN3, KHDRBS1, KIAA0319, KIAA1755, KMT2A, L3MBTL4, LAMP2, LARP4, LCNL1, LDLRAD4, LGI1, LGMN, LHFPL2, LHFPL6, LMNA, LMO3, LMO4, LONRF3, LPAR1, LPIN1, LPIN3, LRAT, LRMDA, LRP1B, LRP4, LRRC37A2, LRRC37A3, LRRIQ1, LRRTM4, LSAMP, LTBP1, LUZP1, MACF1, MAGI1, MAGI2, MAP1B, MAP1LC3B, MAP2K3, MAP3K14, MAP4, MAPK10, MAPKAPK2, MAPT, MARCHF1, MARCHF3, MARCKSL1, MASP1, MAST4, MATN2, MBD5, MBNL1, MBP, MCC, MCF2L2, MCL1, ME1, MED12L, MED13L, MERTK, MFGE8, MFHAS1, MFSD2A, MGAT4C, MIDN, MIMS1, MITF, MOG, MORF4L2, MOXD1, MPC1, MPHOSPH8, MSI2, MSMO1, MSN, MT-CO1, MT1E, MT1M, MT1X, MT2A, MTERF1, MTHFD1L, MX1, MYBPH, MYH9, MYO9A, MYOM1, NALF1, NAMPT, NAV1, NAV3, NCAM1, NEBL, NFASC, NFATC3, NFIL3, NFKBIA, NHSL1, NKAIN3, NKX6-2, NOL10, NPAS3, NR3C1, NR3C2, NRG3, NRIP1, NRXN1, NSF, NTM, NTNG1, NTNG2, NTRK2, NUP210L, NUP98, ODC1, OGFR, OPHN1, OSBPL11, OSMR, P4HA1, PACRG, PAMR1, PAPLN, PAPPA2, PARD3B, PBX1, PCED1B, PCSK6, PDE1C, PDE4D, PDIA3, PEBP1, PELI2, PER2, PFKFB3, PFN1, PGCKA1, PGK1, PHACTR3, PHLDB1, PHLPP1, PHYHIPL, PICALM, PIK3C2A, PIM3, PIP4K2A, PIR, PKM, PKNOX2, PKP4, PLCE1, PLCG1, PLCH1, PLCL1, PLD5, PLEKHA5, PLEKHA6, PLEKHA7, PLOD2, PLP1, PLPP3, PLPP4, PLSCR1, PML, POFUT3, PPFIA2, PPIB, PPP1CC, PPP1R14A, PPP1R3C, PPP1R9A, PPP2R2A, PPP2R2B, PPP3CA, PPP4R2, PRDM16, PRDM2, PRKAR2A, PRKCE, PRKCQ, PRKG1, PRNP, PRRC2C, PTMA, PTPRK, PTPRZ1, PUM3, PXDN, QDPR, RAB7A, RALGDS, RASAL2, RASL12, RBM25, RBM39, RBMS3, RECQL, RERG, RETREG1, RFTN2, RFX3, RGCC, RGR, RGS12, RGS16, RGS6, RHOB, RHOBTB3, RHOJ, RIMKLB, RIN2, RIOK3, RLF, RNF182, RNF185, RNF217, RNMT, RORA, RORB, RPL13, RPL41, RPL8, RPLP0, RPS19, RPS2, RPS6KA2, RPS9, RRBP1, RTN4, RYR3, S100A6, SAMD4A, SASH1, SCARA3, SCD, SCG2, SCG3, SCRG1, SDC4, SEC31A, SEC61A1, SENP5, SENP6, SERPINH1, SFXN5, SGCD, SGIP1, SGK1, SH3BP2, SH3PXD2B, SH3RF3, SHROOM3, SLC12A2, SLC16A9, SLC1A2, SLC24A2, SLC24A4, SLC25A18, SLC25A3, SLC25A33, SLC25A37, SLC2A3, SLC30A10, SLC38A2, SLC39A12, SLC39A14, SLC3A2, SLC4A4, SLC4A8, SLC5A11, SLC7A11, SLC7A5, SLC9B2, SMAD1, SMURF1, SND1, SNRNP70, SNTA1, SNX29, SOCS3, SOX5, SOX6, SOX9, SPARC, SPEG, SPOCD1, SPOCK1, SPOCK3, SPON1, SPP1, SPRY2, SPSB1, SQSTM1, SRGAP3, SRP19, SRRM2, SRSF3, SSR3, ST18, ST6GALNAC3, ST6GALNAC5, STAG1, STARD7, STAT3, STIP1, STK33, STON2, STXBP5, STXBP6, SUCO, SULF1, SYT11, SYT9, TAF1D, TAF7, TAFA5, TANC1, TAP1, TAX1BP1, TCF12, TCF7L1, TCP1, TECR, TENT4B, TENT5A, TERF2IP, TEX9, TF, TFG, TIMM23B, TIPARP, TMBIM6, TMC1, TMEM165, TMEM259, TMEM65, TNC, TNIK, TNRC6A, TNS3, TOGARAM2, TOX, TPCN1, TPST1, TRA2B, TRAF3IP2, TRAK1, TRIL, TRIM25, TRIM47, TRIM9, TRPS1, TSC22D2, TSHZ2, TSPOAP1, TTN, TTYH1, TUBA1A, TUBB6, TXNIP, UBB, UBE2H, UBE2K, UBE2R2, UBR2, UGCG, UGT8, UNC5D, USP34, USP47, VASN, VCAN, VEGFA, VEZT, VRK2, WARS1, WASF3, WBP2NL, WDR17, WIF1, WNT5B, WTAP, WWC1, WWTR1, XAF1, XBP1, XKR6, YBX3, YWHAG, YY1, YY1AP1, ZBTB20, ZCCHC8, ZDHHC14, ZDHHC20, ZFP36, ZFP36L2, ZFYVE28, ZHX3, ZNF281, ZNF451, ZNF536, ZNF608, ZNF654, ZNF844
Column: Table_1.xlsx-Table_S4-Unnamed_21
Caption: Committee were followed (Dutta et al., 2019). The detailed sample information is provided in **Supplementary Table 1**  Click here for additional data file

Genes (1154): AARS1, AATF, ABCE1, ABHD3, ABI3, ABL2, ACAP2, ACER3, ACLY, ACSL1, ACSL4, ACTB, ACTG1, ACTR3, ADAM10, ADAM28, ADAM9, ADAMTS10, ADAR, ADGRE2, ADGRG1, AFF3, AGFG1, AGO3, AGPS, AHSA1, ALAS1, ALCAM, ALDH18A1, ALDH1A2, ALG5, ALOX5, ALOX5AP, AMOT, ANK2, ANKRD17, ANKRD44, ANKS1A, ANO6, ANOS1, AOAH, AP2B1, AP3D1, APAF1, APOBR, APOE, APOL6, APOO, APP, APPL2, ARF1, ARF4, ARFGAP3, ARFGEF2, ARHGAP12, ARHGAP18, ARHGAP25, ARHGAP26, ARHGAP31, ARHGAP32, ARHGDIA, ARIH1, ARL17B, ARL8B, ARPC1B, ARPC2, ARPC3, ASAP1, ASCC3, ASTN1, ASXL2, ATAD2B, ATF2, ATF4, ATF7IP2, ATM, ATOSA, ATP11A, ATP11C, ATP13A3, ATP1A1, ATP1B3, ATP2A2, ATRNL1, ATXN10, AVEN, AZIN1, B2M, B4GALT5, BACH1, BAG3, BAZ1A, BCAS3, BCL2, BCL2A1, BCL2L1, BCO2, BHLHE40, BICRAL, BIN1, BMS1, BRD2, BRI3, BST2, C12orf75, C1QB, C1QC, C2CD2, C3, C5AR1, C5orf15, CAB39, CACNB2, CALR, CALU, CAMK2D, CAMKMT, CANX, CAP1, CAPZA1, CAPZA2, CARM1, CARS1, CASK, CASP4, CASS4, CCDC85B, CCL2, CCND1, CCND3, CCNG2, CCNL1, CCR1, CCSER1, CCT3, CCT4, CCT6A, CCT8, CD163, CD58, CD63, CD68, CD74, CDC27, CDC73, CDCP1, CDK17, CDK2AP2, CDKAL1, CDKN1A, CDV3, CDYL, CEBPB, CEBPD, CELF1, CENPP, CEP170, CEP83, CERS6, CFAP74, CFL1, CFLAR, CGAS, CHCHD3, CHCHD7, CHD1, CHD1L, CHD6, CHLSN, CHMP4B, CHORDC1, CHST11, CHSY3, CKB, CLDND1, CLEC19A, CLIC1, CLPB, CLTC, CMSS1, CNDP1, CNNM2, CNOT1, CNOT4, CNTN1, COLGALT1, COMMD10, COMT, COPA, CORO1A, COTL1, COX6B1, CPEB4, CPVL, CREBRF, CRELD2, CRLS1, CRYBG3, CSF2RA, CSGALNACT1, CSMD1, CSMD3, CSNK1A1, CTNNA1, CTNNA2, CTPS1, CTSB, CTSC, CTSL, CTSZ, CUL1, CUX1, CX3CR1, CYBA, CYCS, CYP27A1, CYRIA, CYRIB, CYTH1, CYTH4, DAB1, DCAF1, DDIT3, DDIT4, DDX10, DDX21, DDX60, DDX60L, DENND1A, DENND3, DEPTOR, DHX15, DIAPH1, DIAPH2, DIP2A, DIP2B, DLEU7, DLGAP1, DLGAP4, DNAJA1, DNAJA3, DNAJB1, DNAJB11, DNAJB6, DNAJC11, DNAJC13, DNAJC15, DNAJC3, DNAJC5, DNM2, DOCK2, DOCK5, DOK3, DPP10, DPYS, DPYSL2, DRAP1, DTNB, DTNBP1, DTX3L, DUSP1, E2F3, ECHDC2, ECPAS, EDEM1, EDEM2, EEF1B2, EFHD2, EFL1, EHBP1L1, EHD4, EIF2A, EIF2AK2, EIF2AK3, EIF2B3, EIF2S1, EIF2S2, EIF3A, EIF3B, EIF3E, EIF3H, EIF3J, EIF4A1, EIF4A3, EIF4E, EIF4EBP1, EIF4G1, EIF4G3, EIF5A, EIF5B, EIPR1, ELL, ELL2, ELOVL5, EML1, EML4, EMP3, ENO1, EPB41L2, EPRS1, EPSTI1, ERC2, ERGIC1, ERP44, ESF1, ESRRG, ETF1, ETV6, EXOC6, EXT1, EZH2, EZR, F13A1, FAF1, FAM110B, FAM114A1, FAM117B, FAM120A, FAM13A, FAM13B, FAM168A, FAM177B, FAM20C, FAM3C, FARSB, FBXL20, FBXL5, FBXW11, FCER1G, FCGR1A, FCGR2A, FCGR3A, FERMT3, FGD2, FGF12, FGF14, FGL1, FGR, FHOD1, FILIP1L, FLI1, FLOT1, FLOT2, FLT1, FLVCR2, FMN1, FMNL2, FNDC3B, FOXO3, FOXP2, FRMD4A, FRMD4B, FTL, FUS, FUT8, FXR1, GABRB1, GAK, GALE, GALK2, GALNT10, GAPDH, GAREM1, GATAD2A, GBF1, GCA, GCC2, GCH1, GDAP1, GDI2, GFM1, GFPT1, GK, GLA, GLDN, GLRX3, GLS, GLUD1, GLUL, GMDS, GNA13, GNAI3, GNAQ, GNB1, GNLY, GOLGA4, GOLPH3, GON4L, GPM6A, GPR155, GPR65, GRAMD1A, GRB2, GRIA2, GRID2, GRIK2, GRIN2A, GRIP1, GRK3, GRM5, GRM7, GSN, GSPT1, GSTO1, GTF2F2, GTPBP4, H1-10, H2AC6, H3-3B, HACD2, HACE1, HAMP, HAT1, HCK, HCST, HDAC4, HEATR5B, HEG1, HERPUD1, HIF1A, HIPK3, HIVEP2, HIVEP3, HK1, HLA-C, HLA-DPB1, HLA-DQB1, HLA-DRA, HM13, HMOX1, HNRNPA1, HNRNPA3, HNRNPAB, HNRNPC, HNRNPF, HNRNPM, HNRNPU, HOMER1, HPRT1, HPS3, HPSE, HRH2, HS2ST1, HS3ST4, HSP90AA1, HSP90AB1, HSP90B1, HSPA1A, HSPA1B, HSPA4, HSPA5, HSPA8, HSPA9, HSPB1, HSPD1, HSPH1, HTT, HUWE1, HVCN1, HYOU1, IARS1, IBTK, ID2, IDI1, IER2, IFI16, IFI44, IFI44L, IFI6, IFITM2, IFITM3, IFNGR1, IFNGR2, IFNLR1, IGF1, IGF2BP3, IGF2R, IGSF21, IKBKE, IKZF1, IKZF2, IL10RA, IL17RA, IL1B, IL1RAP, IL1RAPL1, IL4I1, IL4R, ILRUN, IMMT, INTS6, IPCEF1, IPO7, IQCJ-SCHIP1, IRAG2, IRAK1, IRAK3, IRF8, IRS2, ISG15, ITCH, ITGAL, ITGAV, ITGB2, ITM2B, ITPKC, JUN, JUNB, KALRN, KAT6A, KAZN, KBTBD12, KCMF1, KCNAB1, KCNIP1, KCNIP4, KCNMB1, KCNQ5, KDM2A, KHDRBS1, KHDRBS3, KIAA0232, KIF2A, KIF5B, KLF6, KLHL2, KLHL24, KMT2C, KMT5B, KPNA4, KPNB1, LAIR1, LAP3, LAPTM5, LARP4, LARP4B, LARS1, LCOR, LCP1, LCP2, LDHA, LGALS1, LGMN, LILRB1, LIMK1, LIMK2, LITAF, LMNB1, LMO2, LPAR6, LPP, LRP8, LRPPRC, LRRC37A2, LRRC37A3, LRRC4C, LRRK2, LRRTM4, LSM7, LTBR, LTC4S, LY6E, MACF1, MACROH2A1, MAF, MAGT1, MAML3, MAN1A2, MANF, MAP3K20, MAP3K3, MAP3K8, MAP4, MAPK6, MAPKAP1, MARCHF1, MARK3, MAT2A, MBD2, MCL1, MCMBP, MCU, MDGA2, MDN1, MED15, MED27, METRNL, MFF, MFSD12, MGAT4A, MGAT5, MIDN, MIS18BP1, MKLN1, MLEC, MLKL, MLXIPL, MORF4L2, MRPS27, MRTFA, MSN, MT2A, MTCH1, MTHFD1L, MTHFD2, MTMR4, MTURN, MVP, MXD4, MYDGF, MYL6, MYO10, MYO1E, N4BP2L1, NAA15, NAA16, NAA25, NAA50, NAIP, NALF1, NAMPT, NANS, NAV2, NBEA, NCF2, NCK2, NDUFAF2, NEBL, NEGR1, NEK6, NETO2, NFATC2, NFIA, NFIC, NFKB1, NFKBID, NFKBIZ, NFX1, NHP2, NIBAN1, NIPA2, NLRP1, NOL10, NOP58, NOTCH1, NPM1, NR1D2, NR3C2, NRCAM, NRDC, NRG3, NRP1, NRXN1, NSF, NT5C2, NTRK2, NTRK3, NUCB1, NUFIP2, NUP153, NUP210, NUP58, NUP98, NUS1, OGA, OGDH, OGFR, OLA1, OPCML, OS9, OSBP, OSBPL6, OTULIN, P2RY12, P2RY13, P3H2, P4HA1, P4HB, PACSIN2, PAG1, PAK1, PANX1, PARP9, PBX1, PCDH7, PCMTD1, PCNP, PCSK7, PCYT1A, PDCD4, PDE3B, PDE4B, PDE4D, PDGFA, PDIA3, PDIA4, PDIA5, PDIA6, PDK4, PDPN, PDSS1, PDXK, PEAK1, PELI2, PER3, PFKFB4, PFKL, PFN1, PGK1, PGM5, PHACTR1, PHC2, PHF14, PHF20, PHF3, PICALM, PIK3AP1, PIK3R1, PILRA, PIM1, PIM3, PIP4K2A, PISD, PITPNA, PITPNB, PKM, PLAUR, PLB1, PLCB1, PLK3, PLP1, PLP2, PLSCR1, PLTP, PLXDC2, PML, PMM2, PNISR, PNP, PNRC1, POM121, PPA1, PPARD, PPARG, PPFIA2, PPIA, PPIB, PPIF, PPME1, PPP1R14A, PPP1R14B, PPP1R15A, PPP4R2, PPP6R3, PPRC1, PRDM11, PRDX1, PRELID1, PRIM2, PRKCH, PRKD3, PRKDC, PRKN, PROS1, PRPF38B, PRPF40A, PSMA1, PSMA5, PSMC4, PSMD1, PSMD14, PSMD7, PSTPIP2, PTCHD4, PTGES3, PTK2, PTMA, PTPN1, PTPN11, PTPN12, PTPN2, PTPN9, PTPRE, PTPRJ, PUM3, PXN, QKI, RAB10, RAB1A, RAB20, RAB2A, RAB39A, RAB7A, RAB8B, RAD23A, RAD23B, RALY, RALYL, RAN, RANBP9, RAP1A, RAPGEF2, RARS2, RASA2, RASGEF1C, RASSF8, RB1, RB1CC1, RBAK-RBAKDN, RBFOX1, RBM3, RBM47, RBMS1, RBMX, RCC1, RCOR1, REEP5, REPS2, RGL1, RGS1, RGS16, RGS19, RGS7, RHEB, RHOA, RHOB, RHOG, RHOH, RIC8B, RIMS2, RIN2, RNASE10, RNF125, RNF150, RNGTT, ROBO2, ROCK1, ROR2, RORA, RPL10A, RPL13, RPL22L1, RPL27A, RPL35, RPL37A, RPL4, RPLP0, RPLP2, RPN1, RPN2, RPS11, RPS16, RPS2, RPS23, RPS24, RPS6KA5, RPS9, RRBP1, RRP15, RSRC1, RSRP1, RSU1, RTN4, RUNX1, RUNX2, S100A11, S100A8, S100A9, S100B, SBNO2, SCD, SCFD2, SCYL2, SDF2L1, SEC23B, SEC24D, SEC31A, SEC61A1, SEC63, SEL1L, SELENOF, SELENOI, SELENOS, SELENOT, SERBP1, SERF2, SERPINA1, SERPINB9, SERPINE1, SESN1, SESN3, SET, SETX, SH2B2, SH3BGRL3, SH3GL1, SH3GLB1, SH3RF3, SH3TC1, SHISA5, SHLD2, SHQ1, SIGLEC1, SIGLEC9, SIPA1L1, SIPA1L2, SKAP2, SKI, SLC11A1, SLC11A2, SLC12A2, SLC15A2, SLC16A3, SLC17A9, SLC1A2, SLC1A3, SLC1A5, SLC20A1, SLC22A23, SLC25A13, SLC25A19, SLC25A29, SLC25A6, SLC2A3, SLC2A5, SLC30A7, SLC31A1, SLC39A1, SLC3A2, SLC4A7, SLC6A6, SLC71A2, SLC7A1, SLC7A5, SLCO2B1, SLFN11, SLMAP, SLTM, SMAD2, SMAP1, SMAP2, SMG7, SMIM35, SMURF1, SNAP23, SNAP25, SND1, SNRPA, SNTG1, SNU13, SNX3, SNX6, SOCS3, SORBS1, SORL1, SOS2, SP100, SPART, SPATA6, SPATS2L, SPCS2, SPCS3, SPEN, SPI1, SPIN1, SPNS2, SPP1, SPPL2A, SPRED1, SPTLC2, SPTLC3, SQOR, SRFBP1, SRGN, SRM, SRSF2, SRSF3, SRSF9, SSBP2, ST13, STAB1, STAG1, STAMBPL1, STARD4, STAT1, STAT2, STAT3, STAU1, STEAP3, STIP1, STK10, STK3, STK40, STOM, STT3B, SUPT3H, SURF4, SUSD6, SYNCRIP, SYNE1, SYT1, SYTL3, TAF1B, TAF1D, TAF2, TANC1, TANK, TAOK3, TAP1, TASOR2, TBC1D16, TBC1D2B, TBC1D30, TBC1D4, TBCA, TBL1XR1, TBXAS1, TCF12, TCP1, TENM2, TF, TFDP2, TFEC, TFG, TGFB1, TGFBR1, THBD, THRAP3, TIAM1, TIMP1, TLE4, TLN2, TLR5, TM9SF3, TMBIM1, TMC6, TMED10, TMED3, TMED5, TMED9, TMEM117, TMEM131L, TMEM156, TMEM165, TMEM181, TMEM259, TMEM50B, TMOD2, TMSB10, TNFRSF10D, TNRC6B, TNS3, TOMM40, TPD52L2, TPI1, TPM3, TPM4, TPP2, TPRG1, TPTEP2-CSNK1E, TRA2B, TRABD, TRAF3IP3, TRAM1, TREM2, TRERF1, TRIM25, TRIM44, TRIM9, TRIP12, TRNT1, TRPC4AP, TRPM2, TRPM7, TSC22D1, TSPAN14, TSPO, TUBA1B, TXLNA, TXNDC11, TXNRD1, TYMP, UBA6, UBASH3B, UBC, UBE2D3, UBE2E2, UBE2J1, UBE2K, UBE3C, UBL3, UCK2, UGCG, UGDH, UGGT1, UGGT2, UGP2, UIMC1, UNC79, UPF2, URI1, USO1, USP10, USP15, USP3, USP32, USP37, USP53, USPL1, UTP18, VAMP8, VAPA, VASP, VCP, VDAC1, VKORC1L1, VMP1, VPS28, VPS37B, VRK2, VSIG4, VSIR, VSNL1, WARS1, WDFY3, WDFY4, WDR43, WNK1, WNT2B, WNT5A, XBP1, XPO6, XPOT, XRCC5, XRN2, YARS1, YBX1, YPEL2, YPEL3, YWHAG, YWHAZ, ZC3H6, ZC3HAV1, ZDHHC20, ZEB2, ZFAND3, ZFP36, ZFP36L2, ZNF106, ZNF562, ZNF787, ZNF846, ZNFX1, ZYX
Column: Table_1.xlsx-Table_S4-Unnamed_25
Caption: Committee were followed (Dutta et al., 2019). The detailed sample information is provided in **Supplementary Table 1**  Click here for additional data file

Genes (33): ADAMTS9, ADM, ANGPT2, ATP10A, C2CD4B, CD93, CRIM1, EMP1, FAM177B, HBA2, HIF3A, HLA-A, HSP90B1, HSPA8, ICAM1, IFITM3, JUN, LAMC1, MARCHF3, MT2A, NAMPT, NET1, PDLIM1, PKIG, SAMD4A, SLC5A6, SOD2, ST6GAL1, SVIL, TM4SF1, TRIM22, WARS1, ZBTB16
Column: Table_1.xlsx-Table_S4-Unnamed_29
Caption: Committee were followed (Dutta et al., 2019). The detailed sample information is provided in **Supplementary Table 1**  Click here for additional data file

Genes (7): IL1RAPL1, LAMA2, MT2A, STAT3, TMEM184B, VMP1, YBX3
Column: Table_1.xlsx-Table_S4-Unnamed_33
Caption: Committee were followed (Dutta et al., 2019). The detailed sample information is provided in **Supplementary Table 1**  Click here for additional data file

Genes (326): AAR2, AATF, ABHD1, ACVR1, ADAMTS4, AHCYL2, AIFM2, AK4, ALG10B, ALG12, ALKAL2, AMMECR1, ANXA4, APOA1, ARMC3, ARMC5, ARMH3, ASPG, ATP1A2, BBIP1, BCL2L15, BCL7B, BDP1, BEND7, BLM, BTN3A1, C10orf67, C1QTNF1, C3orf70, C6orf52, CALB2, CARD14, CATSPERB, CBFA2T3, CBLB, CC2D2B, CCDC146, CCDC85C, CCZ1, CD226, CDCA7L, CDH23, CDKN2B, CDON, CDPF1, CEACAM19, CENPH, CEP63, CEPT1, CFAP99, CFTR, CH25H, CHRNB3, CILP, CIMAP3, CIRSR, CLDN9, CLMN, CLNK, CLYBL, CNPPD1, COL10A1, COL1A1, CPM, CTH, CUZD1, CYB5R2, CYP4V2, DKC1, DLEC1, DLG4, DNAH2, DNAJC25-GNG10, DNLZ, DNPEP, DOK5, DPP3, DPP6, DRD5, DTX4, DUSP8, DYRK4, E2F5, EEF2KMT, ELAVL2, ELMO1, ELMO3, ELOVL7, EMILIN1, ENPP6, EPB41, EPN3, ERICH6, ERMP1, EXD2, EYA1, FAM120C, FAM20B, FASTKD3, FBLN5, FBXO6, FGF17, FIZ1, FMN1, FZD8, GALC, GINS1, GJC1, GLIPR1, GOLGA8M, GOLGA8N, GOLIM4, GORASP1, GPAT3, GPC3, GTF2IRD2B, GUCA1C, GUCY1B1, GUCY2D, HAS1, HBB, HCRTR2, HERC2, HMSD, HPX, HSD3B7, HTR2C, HYI, ICAM1, IFIT3, IGDCC4, IL17RB, IL20RA, IL6R, INPP5K, KCNA1, KCNE2, KCNG3, KCNH1, KCNV1, KCTD16, KCTD19, KDM5A, KLHL1, KLHL41, KLK10, KRABD3, KRTAP5-11, LATS2, LCNL1, LENG8, LIMK2, LMNTD1, LOC102724197, LONRF1, LPCAT3, LPXN, LRRC2, LRRC26, LRRC49, LRRC9, LRRIQ1, LRRK2, LTBP1, LYLDT1, MAP3K20, MAP3K3, MCAT, ME3, MEIS2, MFHAS1, MGST2, MIPEP, MLF1, MLIP, MORC2, MOV10, MRC2, MRM1, MRPL53, MT1E, MTUS2, MUC20, MXRA5, MYBPC1, MYH3, MYLK3, NATD1, NCMAP, NEK7, NHSL1, NLRP7, NMNAT3, NOP53, NPIPB2, NPIPB8, NRBP2, NRSN1, NSMCE2, NTM, NTN5, NUP37, NXPH3, OAS1, PAG1, PAH, PAQR9, PARP14, PBXIP1, PFKFB3, PHACTR2, PHLDA3, PIK3IP1, PLAAT3, PLAAT4, PLK1, PLPP4, PLXND1, PNPLA5, POMC, PPIF, PPP1R15A, PROKR2, PRPF40A, PTGFRN, PTGS2, PTHLH, PTPN6, QTRT2, RAB11FIP1, RAD50, RAD51AP2, RAP1GAP2, RBM24, RBM28, RBM45, RCL1, RFC5, RFFL, RGL1, RGMB, RGPD4, RGS10, RIIAD1, RILPL1, RNF128, RPE, RPS18, SAMD15, SAMD9, SCAF11, SCAPER, SCN7A, SEC16B, SFMBT1, SHKBP1, SIRT1, SLC18A2, SLC27A6, SLC5A2, SLC7A3, SLCO4C1, SP110, SPATA18, SPC25, SPMAP2L, SPOCK1, STAB1, STING1, STON2, SURF2, TAC3, TBC1D10A, TBL3, TGFBR3, THBS1, THSD7A, THSD8, TIMP1, TIPE1, TMEM187, TMEM218, TMEM244, TMEM250, TMPRSS12, TNFSF15, TRIM14, TRIM23, TRIM59, TRIM73, TRPM8, TRUB1, TSHR, TTC7A, UNKL, UTP14A, VAMP8, VANGL1, VANGL2, WBP2NL, WDR36, WFDC1, WHRN, WNT16, YES1, ZBTB33, ZBTB7B, ZCCHC24, ZDHHC7, ZMAT4, ZNF205, ZNF215, ZNF311, ZNF316, ZNF320, ZNF484, ZNF572, ZNF578, ZNF644, ZNF665, ZNF710, ZNF765, ZNF770, ZNF837, ZNF846, ZSCAN2
Column: Table_1.xlsx-Table_S5-Unnamed_9
Caption: Committee were followed (Dutta et al., 2019). The detailed sample information is provided in **Supplementary Table 1**  Click here for additional data file

Genes (768): A1BG, AASS, ABI1, ACBD5, ACSL3, ACSM6, ACTR8, ADAMTS4, ADGRA1, ADO, ADPGK, ADRM1, AIFM1, AKAP8L, ALG9, ALKBH7, AMBRA1, AMD1, AMFR, AMZ2, ANAPC13, ANGEL1, ANGPTL4, ANKRD27, AP1G1, AP1S2, AP2M1, APH1A, APOBEC3F, APOM, ARF6, ARFIP2, ARL6IP4, ARL8B, ARNT2, ARPC2, ARSB, ARSF, ARSI, ASIP, ATG4D, ATMIN, ATP10A, ATP1A1, ATP1B1, ATP2A2, ATP5F1E, ATP5MC2, ATP5MG, ATP6V0A4, ATP6V0B, ATP6V0D1, ATP6V1B2, AVPI1, AZI2, B3GAT2, B3GNT2, BACH1, BAG1, BBS4, BCAP31, BCL10, BCL2L2-PABPN1, BECN1, BLTP3B, BMPR2, BPNT2, BRK1, C12orf57, C18orf32, C1QTNF9, C1orf116, C3AR1, C5AR1, C5orf22, C5orf24, C8orf76, CALN1, CAMSAP2, CAPRIN1, CASKIN1, CAVIN1, CBL, CCDC138, CCDC141, CCDC163, CCDC167, CCDC80, CCL27, CCNI, CCNT1, CCPG1, CCR1, CCSER2, CCT2, CCZ1, CD180, CD28, CDC50A, CDCP1, CDH2, CDK16, CDK5, CEACAM19, CENPA, CENPM, CEP170B, CERS2, CHCHD5, CHIC2, CHMP1A, CHST2, CISD3, CKS1B, CLIC2, CLTA, CLTC, CMTR1, CNN3, CNOT1, CNPY3, COPS3, COX5A, COX5B, COX6B1, COX6C, COX7A2, COX7B, CPA6, CREB3L1, CRTAP, CS, CSF2RB, CSF3R, CSRP1, CTSA, CTSH, CTSL, CUTA, CXCL16, CYBA, CYP27C1, CYP2U1, CYRIB, DAGLA, DARS2, DCDC1, DCLK2, DDA1, DDT, DDX47, DEDD, DENND10, DERL2, DGUOK, DHRS7, DHX16, DHX32, DHX8, DICER1, DIMT1, DLX1, DMAC1, DNAAF3, DPM3, DRAP1, DUSP16, DVL3, DYNC2I2, ECHDC1, EDARADD, EDF1, EEF1A1, EEIG1, EFCAB14, EGF, EGLN3, EI24, EIF3A, EIF3G, EIF3J, EIF3L, EIF4A1, EIF4E, EIF5A, ELF1, ELOB, ELOC, EMC4, EMC6, EMILIN1, ERC2, ERG, ETHE1, EXTL2, F2R, FAH, FAM219A, FAM220A, FAM3C, FARSA, FAU, FBXL2, FBXO33, FBXW2, FCER1G, FEZ1, FIBP, FIS1, FLT3, FLYWCH2, FN1, FNDC3A, FOXJ3, FSIP1, FZD2, GABRR1, GAPDH, GAPVD1, GCC2, GFI1B, GIPC1, GJA4, GK5, GLT8D1, GLYCTK, GMPR2, GNB1, GNB4, GNG5, GORASP1, GPR180, GPR34, GPSM3, GREB1, GRIN3A, GRINA, GRIP2, GRK5, GRN, GSK3A, GSPT1, GUCD1, GUK1, GUSB, GXYLT2, HADHB, HAPLN2, HBA2, HCN2, HCST, HDAC4, HDHD2, HEG1, HINT2, HIPK3, HLA-DPA1, HLX, HMOX2, HMSD, HOMER1, HPS6, HRAS, HROB, HSBP1, HSD17B3, HSPA13, HYAL1, IDH3A, IFI27L2, IFIT3, IFIT5, IFNAR1, IKBKB, IKZF1, ILRUN, IMPA1, INSIG2, IPO8, IQGAP2, IRAK2, ITGAD, ITGB2, ITM2B, JAK1, JOSD2, KANK3, KBTBD4, KCNB2, KCND1, KCNH7, KCNK13, KHDRBS1, KIAA1191, KRTAP5-9, KY, KYAT3, LAGE3, LAMTOR4, LAMTOR5, LARGE2, LCP2, LEMD3, LEPROTL1, LGALS1, LGMN, LHFPL7, LITAF, LMTK1, LOXL1, LRCH1, LRPAP1, LRRC25, LRRC36, LRRC38, LRRC42, LRRC57, LRWD1, LSM3, LSM8, LSS, LTAP1, LTBP1, LYSMD1, MAK16, MANBAL, MAPK8IP1, MARCOL, MASTL, MBOAT1, MCF2, MCM3, MDP1, METAP1, METTL21A, METTL26, MFAP1, MGAT3, MICOS13, MIEF1, MIEN1, MKRN2, MLIP, MMAA, MMADHC, MMGT1, MMS19, MPEG1, MPP1, MPP7, MPPED1, MRFAP1, MRGBP, MRPL24, MRPS21, MRPS23, MS4A18, MSRB2, MT-ND6, MTDH, MTMR10, MUC16, MVD, MYL6, MYL7, MYNN, MYRF, NACA2, NACC2, NAXD, NAXE, NCOA2, NCOA4, NDUFA2, NDUFA8, NDUFAB1, NDUFAF8, NDUFB10, NDUFB3, NDUFB7, NDUFS5, NDUFS6, NELFCD, NEU1, NEURL2, NFAT5, NFE2L2, NFIB, NHSL2, NICOL1, NIPA1, NIPSNAP3A, NIPSNAP3B, NKIRAS1, NLE1, NMB, NOXO1, NPIPB2, NRBF2, NSD1, NSL1, NSMCE1, NT5C3A, NUDT14, NUDT16, NUP50, NUTF2, NXPE3, OCSTAMP, ODAPH, OPHN1, OPTN, OST4, OTOF, OTUD4, OTUD7B, OTULIN, OXSM, P2RY8, P4HA1, PABPC3, PACS2, PAIP1, PALD1, PANK3, PAQR4, PAQR5, PARD3, PAX7, PBX3, PCDH12, PCDH17, PCDH18, PCOLCE2, PCYT2, PDE12, PDE4A, PDE6G, PENK, PET117, PEX5, PFDN2, PFDN5, PFDN6, PFN1, PGAM1, PGLS, PGRMC1, PHACTR1, PHF21A, PHF5A, PHKG1, PHPT1, PI15, PI4K2B, PIAS3, PIKFYVE, PIP5KL1, PKM, PLAC8L1, PLD5, PLEK, PLEKHA1, PLEKHG7, PLEKHH2, PLRG1, PLXNA4, PNPO, POLDIP2, POLR1H, POLR2B, POLR2H, POLR2J, POLR2K, POLR2L, POLR3GL, PPA1, PPFIA3, PPIB, PPIL2, PPP1CC, PPP1R14A, PPP4R3A, PPT1, PPTC7, PQBP1, PRAF2, PRDX4, PRDX5, PRDX6, PRELID1, PRMT5, PROCA1, PROSER2, PRR5-ARHGAP8, PSMA4, PSMA5, PSMB3, PSMB6, PSMC3, PSMD14, PSME2, PTBP3, PTGES3L-AARSD1, PTPA, PTPN9, PTTG1IP, RAB3GAP2, RAB6A, RABAC1, RABL3, RAI14, RAMP3, RAP2A, RASSF2, RBM8A, RBP2, RBX1, RCOR1, REEP5, REST, RETSAT, RHAG, RHOA, RHPN2, RIC3, RNASE1, RNF145, RNF167, RNF181, ROCK1, ROMO1, RPL13, RPL19, RPL22, RPL32, RPL35, RPL37, RPL4, RPL7, RPL8, RPL9, RPLP2, RPP14, RPS16, RPS20, RPS23, RPS27A, RPS4X, RPS6KA4, RPS8, RRAGC, RSL1D1, RTN1, S100A2, S1PR5, SAA1, SACK1A, SACK1B, SAG, SAMD5, SAMD9, SAP18, SAR1B, SC5D, SCAMP1, SCD, SCLT1, SCNN1A, SCRT1, SDF4, SDK1, SDR39U1, SEC11A, SEC23B, SEC24B, SEC62, SELPLG, SEMA3E, SEMA4C, SERF2, SERPINI2, SERTAD2, SESN3, SET, SETD6, SGCB, SGCE, SH3BGRL, SH3BGRL3, SH3GLB1, SIGLEC8, SKIL, SLC12A2, SLC12A7, SLC20A1, SLC25A3, SLC25A5, SLC26A1, SLC31A1, SLC35A2, SLC35F3, SLC37A2, SLC45A1, SLC4A11, SLC6A4, SLC9A2, SMC4, SMIM10L1, SMIM14, SMPD1, SMURF1, SNRPD2, SNRPE, SNRPG, SNTB2, SNX14, SOD2, SPDYE16, SPDYE6, SPG11, SPINT2, SPP1, SPSB4, SPTBN2, SQLE, SRSF9, SS18, SSR2, SSU72, ST20-MTHFS, ST3GAL4, STAT2, STIM2, STK32B, STK36, STON2, STRN4, STUB1, SUCLG2, SUMF2, SUMO1, SUN3, SURF1, SUSD6, SYAP1, SYCE1L, SYNCRIP, SYTL1, TADA3, TANC1, TBCA, TBPL1, TDG, TECR, TECTA, TEX14, TFRC, THBS1, THG1L, THRSP, THSD7A, THTPA, TIMCC, TIMM10, TIMM23, TIMM9, TIMP4, TIPRL, TLE5, TM4SF18, TM9SF3, TMA7, TMC7, TMEM117, TMEM160, TMEM167B, TMEM169, TMEM178B, TMEM219, TMEM250, TMEM33, TMSB4X, TMTC1, TNC, TNFSF8, TOLLIP, TOR1A, TPM3, TRAF3, TRAF7, TRAPPC2, TRAPPC2L, TRAPPC6B, TRIAP1, TRIM5, TRIR, TRPM4, TSSK6, TUBA1B, TUBB, TUBB4A, TXNDC12, TXNDC17, UBA52, UBE2A, UBE2D2, UBE2E1, UBE2H, UBE2K, UBE2M, UBE2N, UBE2V2, UBL3, UBL5, UBR5, UCK2, ULK4, UPF3A, UQCR10, UQCRB, UQCRH, UQCRQ, USF2, USP24, USP32, USP46, UTP6, VAMP3, VAPB, VASH1, VDAC1, VGLL4, VMA21, VPS13C, VPS26A, VPS4A, VWDE, VXN, WASHC4, WDR18, WDR45B, WDR74, WDR77, WDR88, WNT2, WSB2, XIAP, XPO6, XRN2, YRDC, YWHAB, YWHAE, ZBTB45, ZDHHC19, ZFP41, ZMAT2, ZNF154, ZNF317, ZNF385B, ZNF501, ZNF592, ZNF641, ZNF654, ZNF689, ZNF723, ZNF749, ZNRF1
Column: Table_1.xlsx-Table_S5-Unnamed_13
Caption: Committee were followed (Dutta et al., 2019). The detailed sample information is provided in **Supplementary Table 1**  Click here for additional data file

Genes (636): AAK1, ABCA9, ABCC6, ACLY, ADAMTS7, ADCY3, ADGRE5, ADPGK, AFP, AHNAK2, AIMP2, AIRIM, ALG6, ANKRD26, ANKRD27, ANKS6, ANP32B, ANP32E, APLP2, APOM, APP, AQP6, ARCN1, ARHGAP39, ARMCX1, ARMCX2, ARSJ, ART4, ASRGL1, ASTE1, ASXL1, ATF4, ATF6, ATG16L1, ATP5F1E, ATP5PF, ATP6V1E1, ATRNL1, ATXN10, AURKC, AVL9, AZIN1, B4GALT6, BACH1, BAK1, BBIP1, BCL2L11, BCL2L2-PABPN1, BCORL1, BEND3, BLCAP, BMPR1A, BORCS5, BORCS6, BRCA1, BRF1, BRF2, BTBD16, BTF3L4, C12orf57, C12orf75, C1GALT1C1, C4orf46, C5orf24, C6orf58, C6orf62, C8orf33, CACNA2D1, CANX, CASP2, CCDC127, CCDC163, CCT6A, CD160, CD164, CD276, CDC14B, CDK20, CELF3, CENPL, CENPS-CORT, CENPW, CEP350, CEP70, CEP72, CFAP97, CGGBP1, CHAMP1, CHMP7, CHRNA5, CIAO2A, CIDEB, CKS1B, CLOCK, CLPTM1L, CMC2, COPB1, COPS2, COX6B1, COX6C, COX7A2, CPT1B, CRKL, CRMP1, CRNKL1, CSE1L, CSNK2A1, CXXC5, CYB561D1, CYB5R4, CYTH2, DAGLA, DAPK1, DBF4, DCAKD, DCUN1D4, DDX1, DDX18, DDX55, DENND4C, DENND6A, DGKG, DHCR24, DHX9, DICER1, DLD, DLG1, DMC1, DMRT1, DMRTC1B, DMTN, DNAJB11, DNAJC21, DNAJC3, DNALI1, DNTTIP1, DOLPP1, DPH2, DVL1, DYNC1LI2, DYNC2I1, DYRK1A, DYSF, EBAG9, EHD1, EI24, EIF1AX, EIF2S1, EIF2S2, EIF3F, EIF4G2, EIF5, EIF5B, ELOB, ELOVL5, EMC1, EMILIN1, ENTREP3, EPCIP, ERCC8, ERI1, ERMN, ESF1, EXOSC5, EZR, FADS1, FAM228B, FAM90A1, FAM90A26, FAU, FBXO28, FBXO6, FDPS, FERRY3, FKBP2, FTCD, FTL, FUBP3, FUNDC1, FUS, GABRG3, GANAB, GFER, GGA3, GGCX, GINM1, GIT2, GLIS1, GMPS, GNA13, GNPAT, GOLM2, GPN1, GPR135, GPR180, GRN, GSK3A, GTF2A1, GTF2H3, HBA1, HBA2, HBQ1, HDIP1, HECTD2, HEPHL1, HEXIM1, HIF1A, HMGCS1, HNRNPK, HPRT1, HS3ST3B1, HSP90B1, HSPA13, HSPA5, HYCC2, ID4, IDI1, IFI27L2, IFNAR1, IFNGR1, IGDCC4, IL17RE, IL1RAP, IL2RA, IL6ST, ILF3, IMMP1L, INAFM2, INSIG2, INTS6L, IPO4, IRAG2, IST1, ISYNA1, ITGB1, ITPRIPL1, JAKMIP3, KANSL2, KARS1, KBTBD2, KCNIP1, KCNQ4, KCTD5, KIAA0586, KLF16, KLHL34, KLHL9, KMO, KNOP1, KPNA3, KRR1, KTN1, LAMP2, LARP6, LEMD2, LGALS1, LHX4, LIN7A, LINC02210-CRHR1, LMAN1, LMBR1, LMX1B, LNPEP, LONRF1, LONRF2, LSM11, MAGT1, MAP1S, MAP9, MAPK12, MAPKAPK5, MAPKBP1, MBOAT2, MCMBP, MCPH1, MECP2, MED13, MEI1, MEN1, MEPCE, METAP2, METTL8, MFSD2B, MICOS13, MIEN1, MIMS2, MIPEP, MLLT6, MMAB, MON2, MPRIP, MRPL14, MRPL33, MRPS27, MT-CO1, MT1E, MT1M, MT2A, MTG1, MTM1, MTO1, MTPAP, MTRFR, MX2, MXRA5, MXRA7, MZT2A, NAA16, NAA38, NADK, NANP, NAP1L1, NAXD, NBPF9, NCAPD2, NCKAP1, NDUFA3, NDUFAF7, NDUFC1, NDUFS6, NFAT5, NFS1, NFU1, NIPA1, NKX3-1, NOMO2, NR4A1, NREP, NSMCE1, NUAK1, NUBP2, NUCKS1, NUCLEOLIN, NUDT4, NUFIP2, NUMA1, NUP153, NUP98, OBSCN, OGFOD1, OPA1, OR2H2, OR2L3, OST4, OTUD4, OTUD7B, OXR1, P2RY11, PAFAH1B2, PAFAH1B3, PAIP2, PALS1, PAM16, PAPOLG, PARP8, PCCB, PCDHB7, PDCL, PDGFRB, PDIA3, PDIA6, PEF1, PELI3, PET117, PHF10, PIBF1, PIGA, PIGK, PIK3C2A, PIN1, PITHD1, PKN2, PLAUR, PLCH1, PLD5, PLEKHA2, PLEKHA7, PLIN2, PLP1, PLXNB2, PM20D1, PM20D2, PNMA8C, POGLUT1, POLA2, POLI, POLR2D, POM121C, PPP1R12C, PPP1R15B, PPP1R1A, PPP1R2, PPP2R3C, PPP4R3B, PPP6C, PRCD, PRKAA2, PRKAR1A, PRKAR1B, PRPF39, PRPF40A, PRR36, PSAP, PSIP1, PSME1, PTBP3, PTCHD4, PTK7, PTP4A1, PTPN2, PTPN5, PTPRU, PTRH2, PUM1, PURB, QTRT2, R3HCC1, RAB1B, RAB22A, RAP1GAP2, RASA3, RASSF3, RASSF7, RBCK1, RBKS, RBM26, RBM8A, RBX1, RECK, REST, RFC1, RFESD, RFPL2, RFWD3, RGP1, RHOA, RHOBTB2, RIMS2, RLF, RMC1, RNASE10, RNASEH2B, RNF13, RNF185, RNMT, RPL22, RPL32, RPL35, RPL41, RPP21, RPS16, RPS23, RPS5, RPS8, RRAS, RRP7A, RTKN, RTN4, SAAL1, SAP30L, SATL1, SECISBP2L, SEL1L, SERF1B, SET, SETD1B, SF3B2, SFMBT2, SGCA, SGCB, SH3BP5L, SHOC2, SIAH1, SLBP, SLC12A2, SLC19A2, SLC22A13, SLC25A36, SLC35E4, SLC35G1, SLC38A9, SLC39A9, SLC51A, SLC52A1, SLC60A2, SLC9A2, SLCO2B1, SLFN5, SLITRK4, SMAP1, SMARCA5, SMC1A, SMC4, SMCR8, SMG8, SNCA, SND1, SNRPA, SNRPG, SNTB2, SNX14, SOAT1, SOCS5, SON, SOS2, SP2, SP3, SPATS2, SPDEF, SPINT2, SPRED1, SPRY2, SPTLC1, SPTY2D1, SQLE, SREBF1, SRGAP2B, SSR4, SSRP1, STAMBP, STARD4, STAT6, STK32C, STX1B, SYMPK, SYPL1, SYT2, SYT5, TAOK1, TARS1, TBC1D20, TBC1D30, TBCA, TBPL1, TCEA1, TCP11L1, TEAD1, TFG, THSD8, TIPRL, TM9SF3, TMC4, TMEM128, TMEM164, TMEM170B, TMEM176A, TMEM54, TMEM70, TMEM87A, TMOD3, TNPO1, TOR1AIP2, TP53RK, TPR, TRA2B, TRAF3IP2, TRIM58, TRIM66, TRIP4, TRMT10C, TSR1, TTC17, TTC23L, TTC38, TTLL7, TUBGCP3, TWNK, TYROBP, TZMP1, UBA3, UBA52, UBAP1L, UBE2Z, UBE3B, UBR5, UCHL5, UCKL1, UNC13A, UQCRQ, USP19, USP53, USP6, USP9X, VAX2, VCF1, VHL, VPS26C, VPS37C, VPS51, WAPL, WDR18, WDR62, WDR83, WTAP, XPOT, YEATS4, YIPF6, YTHDF2, YTHDF3, YWHAB, YWHAZ, ZBTB24, ZC3H3, ZCCHC7, ZDHHC7, ZFAND5, ZKSCAN7, ZMYND11, ZNF12, ZNF146, ZNF160, ZNF175, ZNF181, ZNF214, ZNF239, ZNF253, ZNF292, ZNF322, ZNF326, ZNF331, ZNF33A, ZNF394, ZNF395, ZNF44, ZNF570, ZNF571, ZNF599, ZNF628, ZNF639, ZNF669, ZNF706, ZNF784, ZNF792, ZNF85, ZNG1F, ZSWIM4
Column: Table_1.xlsx-Table_S5-Unnamed_17
Caption: Committee were followed (Dutta et al., 2019). The detailed sample information is provided in **Supplementary Table 1**  Click here for additional data file

Paper: PMC9247150 (part 2 of 4)
